Paper: PMC7004342
Gene lists read by software from the paper's tables and supplementary files (Rummagene). Names were converted to human gene symbols, whatever the organism studied; row order is not kept.

Column: pone.0227940.s004.docx-0-Gene
Caption: S1 Table were also upregulated in the livers of similarly treated NIH Swiss mice (**S2 Table**)  Genes upregulated by entolimod in livers of NIH Swiss mice.(DOCX)  Click here for additional data file
Genes (26): ADRB2, ATF3, CCL4, CXCL1, CXCL10, CXCL2, CXCL9, FOS, GDF15, ICAM1, IER3, IL1A, IL1B, IRF1, JUN, JUNB, MT-ND5, NFKBIA, NFKBID, NFKBIZ, RCAN1, SOCS3, TNF, TNFAIP2, TNFAIP3, ZBP1

Column: pone.0227940.s003.docx-0-Gene
Caption: livers of entolimod-treated C57BL/6 mice (as described above and shown in Table 1 and **S1 Table**)  Genes upregulated by entolimod and/or LPS in livers of C57BL/6 mice.(DOCX)  Click here for additional data file
Genes (71): ADRB2, AKAP8L, ATF3, BCL3, BIK, BRD2, CCL4, CCN2, CD14, CD83, CISH, COQ10B, CSRNP1, CXCL1, CXCL10, CXCL2, CXCL9, DDIT4, DNAJB1, DUSP1, EFNA1, EGR1, FOS, FPR2, GADD45B, GADD45G, GDF15, GIMAP6, GPIHBP1, GSTT2, HMOX1, ICAM1, IER3, IL1A, IL1B, IMPACT, IRF1, JUN, JUNB, KLF6, LCN2, MAT2A, MT-ND5, MYD88, NFKBIA, NFKBID, NFKBIZ, PHLDA1, PIM3, PLK3, PPP1R10, RAMP1, RCAN1, RPL13A, S100A8, S100A9, SAA1, SERPINA7, SLC25A25, SLC25A33, SOCS3, TLR2, TNF, TNFAIP2, TNFAIP3, TOB1, VASN, WSB1, YRDC, ZBP1, ZFP36

Column: pone.0227940.s005.docx-0-Gene
Caption: many of these genes also showed entolimod-induced upregulation in cultured hepatocytes (Table 1 and **S3 Table**)  Genes upregulated in entolimod-treated cultured hepatocytes.(DOCX)  Click here for additional data file
Genes (45): ADRB2, ANKRD1, AREG, ATF3, BCL2L11, CCL2, CCL20, CCL7, CCN1, CEP120, CISH, CSF1, CSF2, CSRNP1, CXCL1, CXCL2, DUSP8, EDN1, GADD45B, GDF15, ICAM1, IER3, IRF1, JUN, JUNB, LIF, NFKBIA, NFKBID, NFKBIZ, PDE4B, PHLDA1, PLK3, PLSCR5, PVR, RCAN1, RHOB, SLC25A25, TBX1, TLR2, TNFAIP2, TNFAIP3, TNRC6C, VCAM1, ZFP36, ZFP36L1
